Paper: PMC10724919
Source: Rummagene, which extracts columns of genes from supplementary tables. Genes are given as human symbols even where the study used another organism, and not in the table's order.

Column: 12890_2023_2792_MOESM4_ESM.xlsx-Sheet1-Supplement_table_3_List_of_ICD-related_genes-related_lncRNA-related_interaction_networks
Caption: is shown in Fig. 2 (Fig. 2). There were 21 ICD-related genes (CD4, CD8A, CXCR**3**)  Supplementary Material 4
Genes (24): CD8B, P2RX7, IFNGR1, CD4, PRF1, ATG5, NT5E, LY96, TLR4, IL1B, MYD88, IFNG, ENTPD1, IL1R1, TNF, HMGB1, IL6, CD8A, CXCR3, NLRP3, GNPTAB, PIK3CA, IL10, FOXP3
